Gene lists read by software from the paper's tables and supplementary files (Rummagene). Names were converted to human gene symbols, whatever the organism studied; row order is not kept.

Genes (27): HNRNPA3 TUBA1B LASP1 XPO6 MRPS25 VDAC1 GNA11 MAGED2 H4C1 PSMD11 ENAH RPS6 CNOT3 CNDP2 DDX6 HSPA9 YBX1 PITRM1 TMPO NDUFS2 GLUD1 PDLIM1 CAPZA1 RPS21 SNRPD1 FEN1 FABP5
Column: supp_072199.119_Supplemental_Tables.xlsx-Comparison-Unnamed_14
Caption: Supplemental Material

Paper: PMC6913123
